Paper: PMC8221730
Source: Rummagene, which extracts columns of genes from supplementary tables. Genes are given as human symbols even where the study used another organism, and not in the table's order.

Column: v1.xml-TABLE_5-Gene
Genes (75): CTLA4, ARPC1B, ALPI, ICOS, AICDA, LRBA, IL21, CD55, NCF2, STXBP3, SH2D1A, FOXP3, STAT1, TTC7A, TGFBR1, HPS6, WAS, MASP2, SKIC2, ZBTB24, NCF4, RAG2, TRNT1, CYBA, MALT1, IL10RA, SLC37A4, STXBP2, IL2RB, GUCY2C, PIK3CD, RIPK1, IL2RG, DOCK8, G6PC3, NPC1, DCLRE1C, HPS4, ADAM17, LIG4, XIAP, IL10, CASP8, NCF1, CD40LG, ADA, STIM1, TNFAIP3, ITGB2, IL2RA, STAT3, HPS1, POLA1, FERMT1, TRIM22, NLRC4, PLCG2, TGFBR2, TGFB1, DKC1, ITCH, SKIC3, CD3G, RAG1, PIK3R1, COL7A1, ZAP70, CYBB, SLC9A3, RTEL1, BTK, IKBKG, MVK, SLCO2A1, IL10RB
